Paper: PMC11185654
Source: Rummagene, which extracts columns of genes from supplementary tables. Genes are given as human symbols even where the study used another organism, and not in the table's order.

Column: media-2.xlsx-HMR_to_WT-LF_DEGs-Unnamed_17; media-2.xlsx-HMR_to_WT-LF_DEGs-Unnamed_18
Genes (101): EYA4 CNTN6 SLC13A3 RBM41 MROH1 CDH8 NEDD4 LNX1 HIVEP3 CYBRD1 BCLAF3 MOB3C RCAN1 ZNF429 GABRG2 MOB3B TCEAL9 AJUBA VIPR2 BEX3 CLIC5 FOLH1 PRSS12 DRC4 MTMR1 SMOC1 GYG2 FAM24B LRRC4B HEG1 RAP2A TCEAL8 C5AR1 BEX4 KCNC3 NEBL ZXDA RIPOR3 ZNF582 COL17A1 RAP2C MXRA8 SLC9A7 FAM78A KDM6A GEMIN8 SP110 FBLN1 CCNE1 ZNF583 UCP2 NSMCE1 BEX2 PRKX IRAK4 TMEM40 COMT FAAH2 CAV1 ZFP3 CEBPZOS CTSF HNMT JAG1 RP2 ZNF560 PRKD1 ZNF726 PRPS1 PCDHGA10 WLS SHROOM2 ZNF467 HES4 PSG5 ANOS1 MYH14 ZNF229 MSRB3 PCSK5 JADE3 RAB20 CD74 TBC1D2 DOCK5 PSG4 MED14 SH3PXD2A PLOD2 EIF1AX SERTAD4 SMARCA2 IKBKE FAM199X LARGE1 TMEM164 ZNF677 BCL6 NXT2 KY ZSCAN5A

Column: media-2.xlsx-All_DEGs_with_DMRs-Unnamed_1; media-2.xlsx-LF_DMR_to_WT-LF_DEGs-Unnamed_14
Genes (23): ZXDA FOLH1 ZNF229 SLC9A7 FAAH2 MYH14 DRC4 IRAK4 JAG1 PCDHGA10 ZNF583 MED14 PRKD1 ZNF429 ZSCAN5A LARGE1 ZNF582 JADE3 HNMT CD74 LRRC4B KDM6A KCNC3

Column: media-2.xlsx-All_DEGs_with_DMRs-Unnamed_2; media-2.xlsx-WT_DMR_to_WT-LF_DEGS-Unnamed_14
Genes (19): BCLAF3 RAP2C RBM41 GEMIN8 TCEAL9 GYG2 PSG4 MYH14 PRPS1 SHROOM2 ZXDA NSMCE1 BEX4 ZNF583 PSG5 FOLH1 EIF1AX ZNF677 PRKX

Column: media-2.xlsx-All_DEGs_with_DMRs-Unnamed_6; media-2.xlsx-HT_DMR_to_HT-LF_DEGs-Unnamed_14
Genes (6): MROH1 GYG2 ZNF677 NSMCE1 EIF1AX PRKX

Column: media-2.xlsx-HMR_to_HT-LF_DEGs-Unnamed_17; media-2.xlsx-HMR_to_HT-LF_DEGs-Unnamed_18
Genes (37): CDH8 ZNF467 CD74 EIF1AX GABRG2 FBLN1 TMEM164 UCP2 C5AR1 PSG4 PCDHB5 ZNF471 CABLES1 ANOS1 JAG1 MROH1 PCSK5 SMOC1 ZNF736 SH3PXD2A SERTAD4 MSRB3 GYG2 MOB3C PSG5 CNTN6 MED14 COMT ZNF677 ZNF667 MXRA8 SLC9A7 NSMCE1 RAP2A PRKX LARGE1 RP2
